Source: Rummagene, which extracts columns of genes from supplementary tables. Genes are given as human symbols even where the study used another organism, and not in the table's order.

Genes (11): ADAMTSL4, CTSS, ECM1, GFOD1, KCNE2, LRP1, MRPS21, MRPS6, PHACTR1, SLC5A3, TBC1D7
Column: 41467_2020_17558_MOESM5_ESM.xlsx-Supplementary_data_3-Unnamed_2
Caption: colocalization analysis in arterial tissues (coronary artery, tibial artery, and aorta) for ADAMTSL4 (Fig. **3**)  Supplementary Data 3

Genes (97): ADAMTSL4, ALK, ANP32E, ARHGAP18, BANK1, BMPER, C1orf54, C20orf96, C5orf63, CADM1, CAND1, CDC73, CDH7, CDK17, CELSR1, CIART, CLNK, CMIP, COL4A2, CTNNA3, DGKD, ECM1, ENSA, ETV1, F2R, F2RL1, FAM76B, FASN, FDCSP, FGF12, FRMD4B, FXN, GNB5, GPC5, GTSF1L, HNF4G, HTR1B, IBSP, ICA1L, JAG1, KCNE2, KCNJ2, KHDRBS2, KLHL25, LMAN2L, LRP1, LRRIQ3, MAD2L1, MARCHF2, MAT2B, MCL1, MEGF10, MFHAS1, MINAR1, MLLT1, MMP16, MRPS21, NBEAL1, NEGR1, NOX3, NTM, NUS1, PARD3, PFKP, PHACTR1, PITRM1, POM121L12, PRKN, PRPF3, PSMG1, PTGER4, RBM43, RGMA, RIMS2, RIPK2, RNF20, RPRD2, SAMD12, SERPINF1, SINHCAF, SIPA1L2, SMYD4, SOCS1, SVIL, SYT10, TARS2, TCAIM, TGM4, THSD4, TMEM45B, TNFRSF21, TRIML1, WWOX, XPR1, ZFAT, ZKSCAN7, ZNF518B
Column: 41467_2020_17558_MOESM4_ESM.xlsx-Supplementary_data_2-Unnamed_2
Caption: genome-wide SCAD discovery and replication results identified additional genome-wide significant associations at the chromosome 1**2**  Supplementary Data 2

Genes (309): ABCA1, ABCA8, ABCC10, ABCG8, ABO, ABTB3, ACAA2, ACTR2, ACTRT2, ADCY3, ADGRF3, ADGRL2, AGT, AHDC1, AKAP12, AKAP13, ANGPTL4, ANKRD50, ANKRD55, ANKRD6, ANP32B, APOA5, APOB, APOC1, APOE, APOH, ARHGAP15, ARHGAP26, ARHGAP42, ARHGEF12, ARID1B, ARID4A, ARL15, ARL4C, ASZ1, ATF3, ATP1B1, ATP2B1, BCAP29, BCAS3, BMAL1, BMP1, C1GALT1, C1S, C5, CALCRL, CARMIL1, CASTOR1, CCDC92, CCDC97, CCM2, CD3D, CDC123, CDC25A, CDH13, CDKN1A, CDKN2B, CELSR2, CENPW, CEP120, CETP, CFDP1, CKB, CNNM2, CNPY4, COL4A1, COL4A2, COL4A4, COL6A3, CORO6, CSTF2T, CTAGE1, CTR9, CWF19L2, CXCL12, CXCR4, DAB1, DAB2IP, DCLK2, DDX59, DENND5A, DHX58, DNAJC13, DOCK5, DOK3, DPYD, DYM, DYNC2LI1, EDNRA, EFCAB13, EFNA5, EHBP1, EHBP1L1, EIF2B2, ELL, ELOC, EML1, ERG, ETV1, EXOC3L2, EXOC6, FBF1, FBN2, FDX1, FGD5, FGF5, FHL5, FIGN, FKBP5, FLT1, FN1, FNDC1, FNDC3B, FOXA3, FOXL1, FURIN, GALNT2, GDPD5, GEM, GIP, GOSR2, GPR149, GUCY1A1, GUK1, HDAC9, HDGFL1, HGFAC, HHAT, HHIPL1, HIVEP2, HMGCR, HNF1A, HNRNPM, HSF2BP, HTRA1, IBTK, IGF2BP1, IGF2BP2, IL38, IL6R, ILRUN, ING1, INHBC, IRS1, ITGA1, ITPKA, JCAD, KANK2, KAT2A, KCNAB1, KCNJ13, KCNK5, KIAA1217, KLF14, KLF4, KSR2, LDLR, LDLRAD2, LIPA, LIPG, LMOD1, LNX1, LPA, LPL, LRP1, MACC1, MAD2L1, MAP1S, MAP3K1, MAP3K7CL, MAP9, MAST4, MC4R, MCF2L, MCL1, MERTK, MIA3, MITF, MMP13, MORF4L1, MORN1, MPHOSPH10, MRAS, MRTFA, MSL2, MTAP, MTHFR, MYH11, MYO9B, NAT2, NBEAL1, NCOA6, NDUFA12, NFIB, NGF, NOA1, NOS3, NPC1, NRP1, OSM, PALLD, PARP1, PARP12, PCNX3, PCSK9, PDLIM5, PECAM1, PGPEP1, PHACTR1, PHB1, PIK3CG, PKD1L3, PKD2L1, PKHD1, PKN2, PLCE1, PLCG2, PLCL1, PLEKHA7, PLEKHG1, PLG, PLPP3, PPFIA1, PPHLN1, PPP2R2A, PRDM16, PRDM6, PREX1, PRIM2, PRKCE, PROCR, PSAP, PTK7, QRICH1, RAC1, RAI1, RASGEF1B, REEP3, RRBP1, RSBN1, SCARB1, SCML4, SERPINA1, SERPINH1, SETD9, SF3A3, SHOC1, SHROOM3, SINHCAF, SKI, SLC18A1, SLC22A4, SLC2A12, SMAD3, SMAD9, SMG6, SOX6, SPATA2, SRFBP1, ST3GAL4, STAG1, STN1, STOML1, SUSD2, SVEP1, TBX20, TBXAS1, TCF21, TCF7L2, TDRKH, TEK, TENT4A, TENT5A, TET2, TGFB1, THADA, THSD7A, TMEM106B, TMEM204, TNS1, TRIB1, TRIM5, TRIM64C, TSPAN14, TSPAN9, TTC39B, UMPS, UNC5C, USP43, VAT1, VEGFA, VPS11, VWDE, WDR33, XKR4, ZBTB12, ZBTB46, ZC3H12D, ZC3HC1, ZEB2, ZFP36L2, ZFPM2, ZHX3, ZNF335, ZNF507, ZNF652, ZNF827, ZNF831, ZPR1
Column: 41467_2020_17558_MOESM8_ESM.xlsx-Supplementary_data_6-Unnamed_12
Caption: The chromosome **6**  Supplementary Data 6

Paper: PMC7474092
